Paper: PMC2845963
Source: Rummagene, which extracts columns of genes from supplementary tables. Genes are given as human symbols even where the study used another organism, and not in the table's order.

Column: v1.xml-Table_2-Gene_symbol
Genes (50): PYGL, CD93, HSPA6, ESM1, DSCAML1, PDPN, REPS2, WEE1, ATP6V1G2, MGAT4C, EMP3, COL4A1, PLAU, PTX3, INA, RUNX1, ANXA1, ARPP21, LAMC1, ANXA2, IKBIP, SERPINE1, IGFBP3, GABBR1, COL4A2, GABRB3, VMP1, SOD2, IGFBP2, NNMT, TNFRSF12A, ACTN1, FAM20C, CLIC1, S100A4, TIMP1, TAGLN2, COL5A2, MSN, LDHA, ADM, FKBP9, SHANK2, SMIM3, NAMPT, ANGPT2, LAMB1, GDF15, VEGFA, CHI3L1
